Paper: PMC10277894
Source: Rummagene, which extracts columns of genes from supplementary tables. Genes are given as human symbols even where the study used another organism, and not in the table's order.

Column: mmc2.xlsx-Sheet1-source_gene; mmc2.xlsx-Sheet1-Symbol
Genes (12): RHOBTB3, UBE4B, SMAD5, MTHFD2L, VCAN, IARS1, PCCA, CHD9, MAP3K5, BRWD1, ARHGAP12, SEC63
